Paper: PMC9659612
Gene lists read by software from the paper's tables and supplementary files (Rummagene). Names were converted to human gene symbols, whatever the organism studied; row order is not kept.

Column: Table_2.xls-Sheet1-actor2
Caption: K-M survival curves ( Table 1 ). The NOS scores varied from 6-9 ( **Supplementary Table S2**)  Interactional Protein-coding Genes sceened by RNAinter database  Click here for additional data file
Genes (343): DDX3X ERG MBD2 IRF5 EZH1 IGF2BP1 BCOR EHMT2 XRN2 WTAP TAF15 MEIS2 LIN9 BARHL1 UPF1 ILF3 ZNF644 ATF2 YY1 HES4 HNRNPA1 SMARCC2 TEAD1 IRF4 EED MYB RB1 GPS2 RUNX1T1 ZNF84 TP73 HIRA AUTS2 JUN KDM1A DLX1 SPDEF RNF2 NOL12 RELA PHF8 JUND OTX2 SF3B4 ASCL2 CAMTA2 XRCC6 TCF4 BRD4 CSTF2 DEK MEF2C NANOG EBF1 RBM5 POLR2A REST PPIG SMAD4 TCF7 HES1 ELF2 U2AF1 NELFA CDX2 ATF7 GATAD1 SMARCA4 TIA1 HNRNPC DKC1 PPARG GRWD1 HOXB13 EOMES JAZF1 SALL4 HIVEP1 SMAD5 FOSB ZBED4 SMC1A FASTKD2 MAFK TAL1 LMNB1 RBM6 RBM15 HNRNPK ETV5 KDM5B OVOL2 PROX1 HOXA13 FAM120A HNF1B NFYA ZNF217 KLF4 ZC3H11A HAND1 ZNF143 HIF1A MBD3 ETS1 NFYC BCCIP CTCF RBL2 SMAD1 ELF1 RBM10 AGO1 SRSF7 ZNF598 TFAP2C DDX6 GATA6 EIF3H SRSF9 KLF5 CDC40 BARX1 EFTUD2 KDM1B NUMA1 LARP4 CEBPA MZF1 HNF4A NFE2 TCF3 HOXA5 NCOR1 TERF1 FOXH1 STAT4 NFAT5 MNT RO60 SPPL3 RXRA DDIT3 GLI2 CTNNB1 RARG HOXA1 CBX6 NKRF ZNF750 ETV1 SUGP2 DGCR8 RBFOX2 MED1 HINFP E2F7 SMC3 NR3C1 ARNT RING1 VDR HOXC6 SNAI2 JUNB NKX2-1 GATA4 TLE3 DHX30 XPO5 EP300 UBTF GMEB2 SLTM STAT3 TBL1X EGR2 ZBTB10 FBL MYC RBM22 ATF5 DBP DDX59 TAF3 MXD3 ZNF250 DROSHA WIZ CHD8 EIF3D SMARCB1 ZFX E2F3 YTHDF1 BMAL1 TEAD2 BCL6 BUD13 PTBP1 NIPBL TP63 CBX7 WDR33 EGR1 STAG1 NKX2-2 MYOD1 ERCC6 MOV10 CDK8 ZNF83 UCHL5 LYL1 FOXM1 TFAP2A SPI1 BRD1 LARP4B ATOH1 NUDT21 ZNF581 AIFM1 NONO CASP8AP2 GRHL1 YTHDC1 LIN28B SREBF1 MED12 SF3A3 TP53 NFKB2 MXD1 NEUROG3 HNRNPM HNRNPU ETS2 EHF ZNF552 ELK3 ELAVL1 SMAD2 TNFSF10 GATA1 FOXA1 SFPQ NFKB1 CEBPB ARRB1 DDX55 HDAC2 GLI3 AR TCF7L2 SOX2 CUX1 ZNF184 RBMX TBXT SREBF2 FOXD2 KLF9 NR2F2 CSNK2A1 UBN1 XBP1 FOXG1 TARDBP NOP58 VEZF1 ASCL1 TNF QKI KLF2 LCOR U2AF2 CBX8 EZH2 FKBP4 CSTF2T SRSF1 FUS MYBL2 ERCC3 NR1I2 PLK3 CDKN1A HNRNPA2B1 ZFP42 SP2 NKX2-5 POLR2G MECOM IRF1 TEAD4 PATZ1 SUZ12 RUNX1 HNRNPL FOXA2 SP1 NCBP2 FOXP1 NUP98 CPSF6 POU5F1 NPAT HOXA10 CLOCK KLF1 E2F8 ZNF706 CPSF7 GATA3 PGR MATR3 RAD21 LSM11 LEF1 BMI1 DDX5 CDK6 SPIB E2F4 HBP1 PCGF2 SMARCC1 ZNF407 ESR1 HNRNPUL1 CBX5 IGF2BP3 PCBP2 ZNF12 SRF CENPA HSF1 HIVEP3 SMAD3 PRPF8 ZNF280D ZNF3

Column: Table_2.xls-Sheet2-POLR2A
Caption: K-M survival curves ( Table 1 ). The NOS scores varied from 6-9 ( **Supplementary Table S2**)  Interactional Protein-coding Genes sceened by RNAinter database  Click here for additional data file
Genes (342): FOXP1 EBF1 SMAD2 MYOD1 WTAP HIVEP1 TERF1 HIRA RB1 TFAP2C TEAD2 NOL12 WIZ LIN9 JUND NFYA NELFA HAND1 ZNF581 FAM120A ZNF184 TNFSF10 ZNF83 SREBF2 EZH2 ZNF84 XRCC6 GMEB2 BMAL1 MYB RBL2 GLI2 RXRA SNAI2 ELF1 CUX1 NKX2-5 HNF1B MEF2C PCGF2 SMARCC2 DDX6 TCF3 SALL4 HNF4A BARHL1 WDR33 SPDEF POLR2G CBX6 UPF1 XBP1 EOMES RBM6 LYL1 KLF1 ZNF3 ZNF644 NR3C1 NFAT5 JUNB ZNF217 FKBP4 ZC3H11A SMAD5 IGF2BP3 YTHDC1 EIF3D XRN2 CTNNB1 SPPL3 TBL1X BRD4 MNT TCF4 HDAC2 MATR3 CSTF2 DEK MBD3 EIF3H CDK6 ZNF280D NFYC FASTKD2 XPO5 BCL6 RBMX TFAP2A PROX1 CEBPB GATA4 HIF1A DLX1 DDX55 PGR LMNB1 IRF4 LCOR BCCIP ELF2 NANOG BMI1 ZFP42 HNRNPUL1 RO60 KLF5 SP2 GATAD1 HOXA13 TAF15 KDM1B CTCF EED NONO ARNT TLE3 SP1 BRD1 E2F7 GATA6 EFTUD2 UBN1 BCOR ATF5 GATA3 SMAD3 ZFX HOXA5 HINFP HES4 SRF TP73 CPSF7 SRSF7 HNRNPC CAMTA2 HOXC6 VEZF1 HOXA10 RELA OVOL2 SPI1 PLK3 CDC40 ZNF12 LARP4B EHMT2 ZNF407 LIN28B FUS IRF1 DBP KLF4 FOSB YY1 KDM1A POU5F1 NEUROG3 SMAD4 CSTF2T DKC1 NKX2-2 IGF2BP1 RNF2 AIFM1 PPARG EZH1 ZNF250 SREBF1 ARRB1 ERCC6 AR ELK3 MYC ZBTB10 HNRNPA1 ETV1 ILF3 FOXM1 NFKB2 HES1 SMAD1 SMC3 FBL PATZ1 ZNF706 TARDBP NPAT MXD1 GRHL1 TP63 KLF9 E2F4 RARG SFPQ NKRF RBFOX2 NCOR1 JAZF1 FOXA2 ZNF750 ASCL1 IRF5 CEBPA BUD13 SF3B4 PRPF8 MXD3 FOXD2 NUDT21 TP53 BARX1 TAL1 FOXA1 FOXG1 YTHDF1 HNRNPK CBX5 MYBL2 CBX8 NFE2 CSNK2A1 KDM5B TNF NR1I2 CDKN1A QKI E2F8 MED1 HNRNPL PCBP2 TAF3 SMARCA4 DROSHA CENPA ETV5 LARP4 CDK8 UCHL5 LSM11 TCF7 RBM5 TBXT SPIB MZF1 MED12 DGCR8 ERG STAT4 STAT3 ETS1 RAD21 U2AF2 NFKB1 ASCL2 HSF1 ATF7 VDR SRSF9 ESR1 TEAD1 LEF1 GLI3 CHD8 NIPBL HNRNPM SLTM RUNX1T1 GRWD1 HOXB13 CASP8AP2 RBM10 UBTF PPIG HIVEP3 AUTS2 DDX3X CDX2 MEIS2 SRSF1 ATF2 REST NCBP2 DHX30 E2F3 NUP98 JUN DDIT3 RBM15 NKX2-1 GPS2 HBP1 PHF8 MBD2 RBM22 MAFK EHF SOX2 NOP58 ERCC3 OTX2 NUMA1 HOXA1 TIA1 EGR2 SMARCC1 MECOM ZNF143 U2AF1 DDX59 SUZ12 CBX7 SMC1A SMARCB1 SUGP2 EGR1 SF3A3 CLOCK RING1 MOV10 DDX5 CPSF6 HNRNPA2B1 PTBP1 GATA1 EP300 NR2F2 KLF2 TCF7L2 ZNF552 ELAVL1 AGO1 HNRNPU STAG1 RUNX1 ZNF598 ZBED4 TEAD4 FOXH1 ETS2 ATOH1
